Source: Rummagene, which extracts columns of genes from supplementary tables. Genes are given as human symbols even where the study used another organism, and not in the table's order.

Genes (5): MMP2, MMP9, KDR, VEGFA, STAT3
Column: molecules-21-01507.nxml--Antibody
Caption: 4 °C, followed by incubation with secondary antibodies for 2 h at 37 °C (**Table 1**)  Primary antibodies used by Western blotSTAT3p-STAT3 (Tyr705)VEGFKDRMMP2MMP9bFGFβ-actin

Paper: PMC6274537
